Paper: PMC11621799 (part 1 of 2)
Source: Rummagene, which extracts columns of genes from supplementary tables. Genes are given as human symbols even where the study used another organism, and not in the table's order.

Column: mmc10.xlsx-DE_genes_GOLD-COPD_GOLD_criteria
Genes (2141): AAK1 AAR2 AARS2 AASS ABCB1 ABCB4 ABCC10 ABCC2 ABHD18 ABHD3 ABHD4 ABHD5 ABI1 ABI2 ABL1 ABLIM1 ABLIM2 ACAA1 ACBD6 ACER3 ACO1 ACOT9 ACSF3 ACSL1 ACSL4 ACSS1 ACSS2 ACSS3 ACTR10 ACTR3 ACTR8 ACVR1B ADAM10 ADAM17 ADAM28 ADAM9 ADARB1 ADD2 ADGRE5 ADPGK AEBP2 AFF2 AFF3 AFG2A AGAP1 AGFG2 AGPAT2 AGPAT5 AGTPBP1 AGTRAP AIF1 AKAP11 AKAP12 AKAP6 AKIRIN2 AKT3 ALAS1 ALDH18A1 ALMS1 ALOX5AP ALPK1 AMER1 AMIGO1 AMIGO2 AMN1 AMOT ANAPC1 ANAPC13 ANKRD13A ANKRD18A ANKRD36C ANKRD37 ANKRD40 ANKS3 ANKUB1 ANO9 ANP32A ANXA3 ANXA6 AP1B1 AP1S2 AP3S1 AP5B1 APBA2 APBB1 APCDD1 APH1B APOBEC3A APOBEC3D APOL3 APOOL APPL1 AQP9 ARFGEF2 ARFIP1 ARG1 ARHGAP17 ARHGAP19 ARHGAP27 ARHGAP35 ARHGDIB ARHGEF18 ARHGEF40 ARHGEF7 ARID1B ARID4A ARID4B ARID5B ARK2N ARL10 ARL11 ARL4C ARL6IP5 ARL6IP6 ARLN ARPC1A ARPC2 ARPC3 ARPC4 ARPC5 ARRB2 ARRDC3 ARSG ASAH1 ASPRV1 ASTN2 ATAD3B ATF6 ATF7IP2 ATG16L1 ATG16L2 ATG3 ATP11B ATP1A1 ATP6V0B ATP6V0E1 ATP6V0E2 ATP6V1C1 ATP6V1D ATP6V1E1 ATP8B4 ATR ATXN7L1 AUTS2 AVIL AZI2 AZIN1 AZU1 B2M B4GALNT2 BACH1 BACH2 BANK1 BAZ1A BAZ1B BBIP1 BBS2 BBS9 BCKDK BCL10 BCL11A BCL11B BCL2A1 BCL6 BCL7A BCL9L BDH1 BDP1 BEND4 BEND5 BEST1 BEX5 BICD1 BICDL1 BID BIN1 BIN2 BKGD BLK BLNK BLOC1S1 BLTP3B BLVRA BMS1 BNIP2 BRCA1 BRF1 BRI3 BROX BST1 BTBD10 BTK BTLA BTN2A1 BTNL8 BTRC BUB3 BUD31 C10orf105 C10orf143 C12orf42 C16orf54 C17orf67 C19orf38 C1GALT1C1 C1RL C1orf162 C2orf68 C3AR1 C3orf62 C5AR2 C7orf25 C8orf33 C9orf72 CA5B CACNA2D2 CACNB4 CACTIN CALM2 CALML4 CAMK2D CAMKK2 CAMKMT CAP1 CAPN14 CAPNS2 CAPZA1 CAPZA2 CARD11 CARD16 CARD6 CARMIL1 CARMIL2 CARS1 CASD1 CASK CASP1 CASP3 CASP4 CASP8 CAT CBFA2T2 CBLB CBX5 CCDC126 CCDC136 CCDC141 CCDC28A CCDC50 CCDC6 CCDC85C CCDC88C CCDC92 CCND2 CCNDBP1 CCNG2 CCNL1 CCPG1 CCR2 CCR5 CCR6 CCR7 CD164 CD19 CD22 CD27 CD300A CD300E CD302 CD36 CD3E CD3G CD40 CD40LG CD46 CD5 CD53 CD58 CD59 CD6 CD63 CD72 CD79A CD79B CD81 CD83 CD84 CD96 CDC14A CDC20 CDC25B CDC42 CDC42EP3 CDC42SE1 CDCA7L CDH23 CDHR3 CDK5RAP2 CDKAL1 CDS2 CEBPA CEBPB CEBPD CELSR1 CENPC CENPT CEP126 CEP128 CEP250 CEP63 CEP68 CEP72 CEP89 CEP95 CERS2 CERT1 CFAP298-TCP10L CFAP410 CFAP45 CFAP54 CFAP58 CFAP92 CFL2 CFLAR CHD6 CHI3L2 CHIC1 CHIC2 CHMP1B CHMP2B CHMP3 CHMP5 CHMP7 CHST15 CHUK CIMAP1B CIRSR CKAP4 CKLF CLC CLEC17A CLEC2B CLEC2D CLEC4A CLEC4D CLEC4E CLEC7A CLIC1 CLOCK CLSTN1 CMC1 CMSS1 CMTM2 CMTM4 CMTM6 CNBP CNEP1R1 CNIH4 CNKSR2 CNNM2 CNNM3 CNOT6L CNOT8 CNTNAP2 CNTNAP3C COBLL1 COG2 COG7 COL4A3 COL4A4 COL5A1 COMMD10 COP1 COQ10A COQ10B COQ4 CORIN COX10 COX5B COX7A2L CPA3 CPAP CPNE5 CR2 CRACR2A CREB1 CREBRF CREG1 CRELD1 CRK CRLF3 CRTC1 CRTC3 CSAD CSF1 CSF2RA CSF2RB CSF3R CSGALNACT2 CSNK2A2 CSTA CSTB CSTPP1 CTBS CTCF CTSC CTSG CTSS CUEDC1 CUL9 CXCR3 CXCR5 CXCR6 CXXC5 CXorf38 CYB561 CYB5R4 CYBB CYFIP2 CYP1B1 CYP2U1 CYRIA CYRIB CYSLTR1 CYTH4 CYTIP D2HGDH DAB1 DACH1 DAD1 DAPP1 DAZAP1 DCAF1 DCAF16 DCAF4 DCP1B DCP2 DCPH1 DDI2 DDIT3 DDR1 DDX10 DDX24 DDX27 DDX31 DDX39A DDX3X DDX51 DDX54 DDX56 DDX60L DENND10 DENND11 DENND2B DENND2D DENND3 DENND4C DENND5A DGCR8 DGKA DGKE DGKH DHRS3 DHRS7 DHRS7B DHRS9 DHRSX DHX34 DHX35 DHX36 DHX37 DHX40 DICER1 DIDO1 DIS3L2 DISP1 DKC1 DLD DLG1 DLGAP1 DMAP1 DMXL2 DNAJA1 DNAJA3 DNAJC25-GNG10 DNAJC3 DNASE1L1 DNHD1 DNLZ DNMT1 DOCK10 DOCK8 DOCK9 DOK3 DPEP2 DPEP3 DPP8 DPYD DRAM1 DSC2 DSN1 DTNB DUSP1 DUSP2 DUSP3 DUSP6 DYNC1H1 DYNC1LI1 DYNLL2 DYNLT1 DYNLT4 DYRK2 E2F5 EAPP EBF1 EBLN2 ECI2 ECT2 EDC3 EDEM2 EDEM3 EEFSEC EEIG1 EFCAB14 EFEMP2 EGLN1 EIF4E3 EIF5B EIPR1 ELANE ELF2 ELK4 ELMOD2 ELOVL4 ELOVL5 ELP1 ELP2 ELP3 ELP4 EML5 ENPP1 ENTPD1 EOMES EP400 EPHA4 EPM2A ERGIC1 ERI3 ERRFI1 ERV3-1 ESYT1 ETS1 EVI2A EVI2B EVL EXOC1 EXOC2 EXOC6 EXOC6B EXOC8 EXOG EXOSC10 EXOSC7 EXTL2 EYS EZH1 EZR F12 FAABTP FAM117B FAM120AOS FAM151B FAM153A FAM174B FAM177B FAM20A FAM32A FAM3C FAM78A FAM8A1 FAM91A1 FAR1 FAR2 FARS2 FARSB FAS FBLN7 FBXL17 FBXL3 FBXL5 FBXO21 FBXO31 FBXW4 FBXW8 FCER1A FCER2 FCGBP FCGR1A FCGR2A FCGRT FCMR FCRL1 FCRL2 FCRL3 FCRL5 FCRLA FEM1C FFAR2 FGL2 FHIP2A FITM2 FKBP15 FLNB FLVCR2 FNBP4 FNDC3B FNIP1 FOS FOXK1 FOXN2 FOXO1 FPGT FRAT1 FRAT2 FRMPD3 FTH1 FTO FTSJ3 FUBP1 FUBP3 FUCA2 FUT8 FUZ FYN GAB2 GABARAP GALNT1 GALNT7 GALT GAPDH GAPT GAS7 GASK1B GATA3 GBP2 GCA GCDH GCN1 GCSAML GDF11 GEMIN4 GEMIN5 GFM1 GFPT1 GGA2 GHITM GHRL GIMAP5 GINM1 GK GLA GLIPR1 GLIPR2 GLMP GLOD4 GLRX GLT1D1 GMCL1 GMFB GMFG GMPR2 GNA13 GNAI3 GNAO1 GNAQ GNB4 GNB5 GNG10 GNG5 GOLGA7B GOLGA8A GOLM2 GOSR2 GOT1 GOT2 GPANK1 GPATCH4 GPBP1 GPCPD1 GPD1L GPHRA GPR135 GPR15 GPR160 GPR174 GPR27 GPR34 GPRASP1 GRAP GRAPL GRWD1 GSR GSTCD GSTO1 GTF3C4 GXYLT1 GZMK H2AC12 H2AC13 H2AC14 H2AC16 H2AC21 H2AC4 H2AC6 H2AZ1 H2BC13 H2BC14 H2BC17 H2BC18 H2BC21 H2BC3 H2BC7 H3-3A H3-3B H3C12 H3C2 H3C3 H3C7 H3C8 H4C15 HABP4 HACD3 HACD4 HADHB HAL HAUS4 HAUS5 HAVCR2 HBP1 HCAR2 HCAR3 HDAC4 HDC HDGFL3 HEATR1 HEATR5B HEBP2 HECW2 HEMK2 HERC2 HEXB HGF HGH1 HHAT HHEX HIBCH HINT3 HIP1R HIPK3 HK3 HLA-B HLA-C HLA-DOA HLA-DOB HLA-DQB2 HLA-E HLF HLX HMGB2 HMGCR HMGXB3 HNRNPA1L2 HNRNPA3 HNRNPC HNRNPDL HNRNPH1 HNRNPH2 HNRNPM HNRNPR HRH4 HSBP1 HSD17B11 HSD3B7 HSDL2 HSH2D HSP90AB1 HSPA12A HSPA6 HSPA9 HTATIP2 HTT HUS1B HUWE1 HYCC2 HYOU1 IARS1 ID3 IDH1 IFFO2 IFI30 IFIT1 IFIT2 IFIT3 IFIT5 IFNGR1 IFNGR2 IFNLR1 IFRD1 IFT140 IFT172 IFT54 IGFBP4 IGFBP7 IGIP IGSF6 IKBIP IKBKE IKZF1 IKZF3 IL10RA IL10RB IL12RB2 IL13RA1 IL17RA IL1R2 IL1RAP IL1RN IL21R IL2RB IL3RA IL7 IL7R ILF3 IMMP2L IMPA2 ING4 ING5 INKA2 INO80 INPP4B INPP5A INTS14 INTS7 INVS IPMK IPO5 IPO9 IRAG2 IRAK3 IRAK4 IRF9 IRS2 ITFG2 ITGA3 ITGA5 ITGB7 ITM2B ITPKB ITPR1 ITPR3 ITPRID2 ITSN2 JADE2 JAK2 JAML JHY JKAMP JMJD1C JMJD7-PLA2G4B JMY JPT2 JRK JTB KANSL1L KANSL3 KANTR KAT14 KAT6B KATNBL1 KBTBD2 KBTBD7 KCMF1 KCNA3 KCNA6 KCNE1 KCNE3 KCNH8 KCNJ15 KCNJ2 KCNQ5 KCTD17 KDM2B KDM4C KDM5D KDM6B KDM7A KHDRBS2 KIAA0232 KICS2 KIF13A KIF13B KIF21A KIF27 KIF5B KIF5C KLF12 KLF4 KLF5 KLF6 KLF8 KLHDC4 KLHDC8B KLHL11 KLHL14 KLHL2 KLHL21 KLHL22 KLHL3 KLHL42 KLHL8 KLLN KLRG1 KMT2A KPNA4 KPNB1 KRABD3 KRAS KRCC1 KRI1 KRT23 KY L3MBTL2 L3MBTL3 LACTB LAMA2 LAMC1 LAMP2 LAMTOR3 LAMTOR4 LAMTOR5 LANCL1 LAPTM4A LARGE1 LARS1 LAS1L LAT2 LAX1 LBH LBHD1 LCK LCN10 LCP1 LCP2 LDLRAD4 LDLRAP1 LEO1 LETM1 LETM2 LGALS1 LGALSL LHFPL2 LIG1 LILRA2 LILRB2 LILRB3 LILRB4 LIN7A LLGL1 LMAN1 LMAN2 LMBRD1 LMF1 LMO2 LMO7 LOC102723996 LOC124906010 LOC400499 LOC728743 LONP1 LONRF1 LPAR5 LPCAT2 LPGAT1 LRATD2 LRBA LRCH1 LRIG1 LRPPRC LRRC25 LRRC4 LRRFIP1 LRRFIP2 LRRK2 LST1 LTAP1 LTBR LTK LUC7L LXN LY9 LY96 LYPLA1 LYPLAL1 LYRM1 LYSMD2 LYST MACROH2A1 MAD2L1BP MADD MAGEE1 MAK MALSU1 MAP3K4 MAP3K5 MAP3K8 MAP3K9 MAP4K1 MAP9 MAPK14 MAPKAPK3 MARCHF5 MARCHF7 MARCHF9 MARS2 MASTL MBNL2 MBOAT1 MBOAT2 MCCC2 MCF2L2 MCL1 MCM3 MCPH1 MCTP1 MCU MDM2 MDN1 MED13L MED20 MED27 MED9 MEN1 MESD METTL9 MFGE8 MFSD1 MFSD6 MGA MGAM2 MGAT5 MGST1 MIA2 MIB1 MICAL3 MIER1 MILR1 MINDY1 MIPEP MIS18BP1 MLKL MLX MMADHC MMP25 MMS19 MNAT1 MNDA MOB1A MOB3B MOB4 MORC2 MORC4 MOSPD2 MPHOSPH6 MPO MPPE1 MPZL1 MRM3 MRNIP MRPL44 MRS2 MRTFB MS4A1 MS4A2 MS4A3 MS4A4A MS4A4E MS4A6A MSANTD2 MSI2 MSL1 MSRB1 MSRB2 MSTO1 MTARC1 MTERF4 MTHFD1 MTHFD2 MTHFS MTMR11 MTMR14 MTMR6 MTR MTRF1L MTX1 MUTYH MVP MXD1 MXD3 MYADM MYBBP1A MYBL1 MYBPC3 MYL12A MYL12B MYL6 MYO9A N4BP3 NAA25 NAB1 NABP1 NAF1 NAMPT NARF NAT10 NAXD NBAS NBEA NBN NBPF12 NBPF20 NBPF3 NCAPD3 NCF1 NCF2 NCF4 NCK2 NCOA5 NCR3LG1 NDE1 NDUFAF1 NDUFB3 NDUFB6 NEK7 NEK8 NELFCD NELL2 NEMP2 NEO1 NEU1 NF2 NFATC1 NFATC2 NFE2L2 NFIL3 NFKBIA NFKBIZ NFXL1 NIBAN3 NIPAL1 NIPAL3 NIT1 NKRF NLE1 NLRC3 NLRC4 NLRP12 NLRP3 NME8 NMI NMNAT1 NNT NOC2L NOL3 NOL6 NOL8 NOL9 NOLC1 NOM1 NOP10 NOP14 NOP9 NOXRED1 NPC2 NPTN NR1D2 NR3C1 NR3C2 NRBF2 NRDC NRG1 NSMAF NSUN2 NT5C2 NT5C3A NT5DC1 NTN4 NTNG2 NUBPL NUCKS1 NUCLEOLIN NUDCD3 NUDT16 NUFIP2 NUMA1 NUP160 NUP188 NUP205 NUP210 NUP214 NUP58 OBSCN ODF2 OGFOD1 OGFRL1 OLIG1 OMG OPRL1 ORAI3 ORMDL2 OSBP OSBPL10 OSBPL11 OSBPL3 OSBPL7 OSCAR OSER1 OSGIN2 OSTF1 OSTM1 OTUD1 OTUD4 OXCT1 OXR1 P2RX4 P2RX5 P2RY11 P2RY13 P2RY8 P4HA1 P4HA2 PABPC4 PACSIN1 PAFAH1B2 PAIP2 PAIP2B PALM2AKAP2 PANK2 PAPSS1 PAQR6 PAQR8 PARP1 PARP15 PARP8 PARP9 PATZ1 PAWR PAX5 PCCA PCDH9 PCDHGA6 PCDHGA7 PCDHGB2 PCED1B PCID2 PCM1 PCMT1 PCNX2 PCSK7 PDCD11 PDE12 PDE4DIP PDE7A PDK3 PDK4 PDPR PELI1 PELI2 PFKFB4 PFKP PGAM1 PGD PGK1 PGM2 PGM5 PHACTR2 PHF10 PHF20L1 PHRF1 PHTF1 PIAS1 PICALM PIGL PIGU PIGX PIK3C2B PIK3CA PIK3IP1 PIK3R1 PINX1 PIP4K2B PIP4P2 PJA1 PJA2 PKIG PKN2 PLA2G4A PLBD1 PLCG1 PLCL1 PLD4 PLEKHA1 PLEKHG1 PLSCR3 PLXDC2 PLXNA1 PLXNC1 PMAIP1 PMEPA1 PNMA1 PNOC PNPLA1 PNPLA7 POGK POGLUT2 POLA1 POLB POLD2 POLD3 POLR1A POLR1C POLR3A POLR3B POLR3E POLR3H POMP POU2AF1 POU5F1B PPFIBP1 PPHLN1 PPIAL4E PPIAL4H PPM1K PPM1M PPP1CB PPP1R10 PPP1R12A PPP1R13B PPP1R15A PPP1R15B PPP1R16B PPP1R3B PPP1R3D PPP2R3C PPP4R1 PPP4R2 PPP6C PRAG1 PRCP PRDM11 PRDX3 PREP PREPL PRKAG1 PRKCE PRKCH PRKCQ PRKD3 PRKN PRPF19 PRPF8 PRR12 PRRC1 PRRG4 PSEN1 PSENEN PSMB10 PSMB3 PSMB8 PSMC1 PSMD13 PSMD4 PSMD6 PSME3IP1 PSTPIP2 PTAFR PTBP1 PTCD3 PTEN PTPN13 PTPRC PTPRCAP PTPRG PTPRK PTPRM PTTG1IP PUM1 PURA PURB PUS1 PVRIG PYCARD PYCR3 PYGL PYHIN1 QDPR QKI QPCT QRSL1 R3HDM1 RAB10 RAB11A RAB18 RAB1A RAB24 RAB27A RAB2A RAB30 RAB31 RAB32 RAB33B RAB34 RAB37 RAB5IF RAB8B RABEP2 RAC1 RADX RAF1 RAG1 RALB RALGAPA1 RANGAP1 RAP1A RAP2C RARG RASA3 RASAL3 RASGRF2 RASGRP1 RASGRP2 RASSF4 RB1CC1 RBCK1 RBFA RBM10 RBM14 RBM17 RBM19 RBM28 RBM39 RBM5 RBM6 RBP7 RCAN3 RCBTB2 RCC1L RCC2 RECK REEP3 REEP5 RELL1 REM2 RER1 RESF1 RFTN1 RFX5 RGL2 RGPD5 RGS18 RGS19 RGS2 RHEB RHEX RHOA RHOB RHOH RHOT1 RIC3 RIC8B RICTOR RILPL1 RILPL2 RINT1 RIT1 RLF RMI1 RNASE2 RNASE3 RNASEH1 RNASEH2B RNASEL RNF103 RNF122 RNF13 RNF130 RNF135 RNF138 RNF144B RNF145 RNF146 RNF149 RNF169 RNF181 RNF19B RNF217 RNFT1 RNPC3 ROCK1 ROPN1L RORA RORC RP2 RP9 RPGRIP1L RPRD1B RPS6KB1 RPTOR RPUSD4 RRAGA RRAGD RRAS2 RRM2B RRP1B RSAD1 RSBN1 RSRP1 RTF2 RTL6 RTN3 RTN4 RTTN RUVBL1 S100A12 S100A4 S100A6 S100A8 S100A9 S1PR1 S1PR3 SAAL1 SACK1G SAMD12 SAMD3 SAMD8 SAMD9 SAMD9L SAMM50 SAMTOR SARAF SARM1 SART3 SAT1 SAV1 SBK1 SCART1 SCCPDH SCFD2 SCLT1 SCML4 SCO2 SCRN3 SCYL2 SDCBP SDF2 SDHA SDHB SDHD SDR39U1 SDR42E1 SEC11A SEC14L4 SEC24C SEC31A SEC31B SECTM1 SEL1L3 SELENOT SELL SEMA3C SEMA4F SEMA6B SENP5 SEPTIN1 SEPTIN6 SEPTIN9 SERINC1 SERP1 SERPINB1 SERTAD3 SESN1 SETBP1 SF3B1 SF3B3 SFMBT2 SFT2D1 SFXN2 SGF29 SGK1 SGMS2 SGPP2 SGTB SH3GLB1 SH3PXD2A SHISAL2A SHOC2 SHPK SHPRH SIDT1 SIGIRR SIK2 SIPA1L3 SIRAL1 SIRPD SIT1 SKAP1 SLAMF1 SLAMF6 SLC15A4 SLC16A5 SLC16A6 SLC16A7 SLC1A3 SLC22A4 SLC25A24 SLC25A26 SLC25A42 SLC26A8 SLC29A2 SLC2A11 SLC30A1 SLC30A4 SLC30A6 SLC31A1 SLC31A2 SLC35A1 SLC35A5 SLC37A3 SLC38A1 SLC39A1 SLC40A1 SLC41A1 SLC44A1 SLC45A4 SLC49A4 SLC4A10 SLC4A4 SLC4A7 SLC5A6 SLC66A3 SLC71A1 SLC7A6 SLC7A7 SLC8A1 SLC9A7 SLC9B2 SLITRK4 SLK SLU7 SMAD3 SMAP2 SMARCAD1 SMARCAL1 SMARCB1 SMARCD3 SMC1A SMCHD1 SMCO4 SMG6 SMYD3 SNAP23 SNAP29 SNPH SNRNP200 SNX10 SNX11 SNX13 SNX22 SNX25 SNX6 SNX9 SORT1 SOS2 SOWAHD SP3 SP4 SPAG9 SPAST SPCS3 SPECC1L SPIB SPMIP4 SPN SPOCK2 SPON1 SPOPL SPPL2A SPRED1 SPTAN1 SPTBN1 SPTLC1 SQOR SRBD1 SRGN SRM SRP68 SRRM2 SRSF9 SSBP3 SSR1 SSRP1 ST3GAL3 ST3GAL6 ST6GAL1 ST8SIA1 ST8SIA4 STAG2 STAM2 STAMBPL1 STAP1 STARD3NL STAT4 STK17B STK38L STK39 STRBP STT3A STX10 STX11 STX12 STX18 STX3 STX7 STXBP3 STXBP5 STYK1 SULT1B1 SUMF2 SUMO1 SUN1 SUN2 SUPT3H SUPT4H1 SUPV3L1 SUV39H1 SWAP70 SYBU SYF2 SYNCRIP SYNRG SYT15 SYTL2 TAF10 TAF12 TAF15 TAF1C TAF3 TAFA2 TAGAP TAMM41 TANK TARBP1 TARS3 TAS2R3 TAS2R30 TAS2R31 TAS2R4 TAS2R5 TASL TASOR2 TATDN2 TAX1BP1 TBC1D12 TBC1D23 TBC1D4 TBCC TBK1 TBPL1 TBXAS1 TC2N TCAF2 TCERG1 TCF4 TCF7 TCN1 TCOF1 TDP1 TDRD7 TEF TENT4A TENT5A TESK1 TESPA1 TET1 TEX10 TFB1M TFEC TG TGFA TGFBR1 TGFBR3 TGFBRAP1 TGS1 THADA THAP1 THEMIS THOC1 TIGD3 TIGD7 TIGIT TIMELESS TIMM17B TIMM23B TIPARP TIPE2 TKFC TKT TLR1 TLR2 TLR4 TLR6 TLR8 TM6SF1 TM9SF2 TMA7B TMBIM4 TMBIM6 TMC6 TMC8 TMCC1 TMCO4 TMED5 TMED7 TMEM109 TMEM11 TMEM140 TMEM154 TMEM165 TMEM167A TMEM167B TMEM170B TMEM177 TMEM201 TMEM204 TMEM242 TMEM252 TMEM258 TMEM33 TMEM50A TMEM59 TMEM62 TMEM71 TMOD2 TMSB15B TMSB4X TMX4 TNFAIP2 TNFAIP6 TNFRSF10A TNFRSF12A TNFRSF13B TNFRSF13C TNFRSF1A TNFRSF25 TNFSF10 TNFSF13 TNFSF13B TNIK TNIP3 TNRC6A TNRC6C TOP2B TOP6BL TOPORS TOR1A TOR1AIP1 TOR4A TP53 TP53I3 TP53INP1 TPD52 TPD52L2 TPRG1 TPST1 TRAF1 TRAF3 TRAF3IP3 TRAF5 TRAFD1 TRAK1 TRAPPC3 TREM1 TRIB1 TRIB2 TRIM25 TRIM26 TRIM27 TRIM28 TRIM32 TRIM34 TRIM35 TRIM4 TRIM44 TRIM69 TRIOBP TRIQK TRMT11 TRPM6 TRPV2 TSC22D3 TSEN34 TSG101 TSHZ1 TSLIG3B TSNAX TSPAN15 TSPAN2 TSPAN3 TSPYL2 TSPYL4 TSTD2 TTC19 TTC21B TTC24 TTC27 TTC3 TTC31 TTC39B TTC39C TTN TUBA1A TUBA1C TUBGCP6 TUG1 TUT1 TUT4 TUT7 TWNK TXLNG TXN TXNDC12 TXNDC17 TYK2 TYROBP TYSND1 UACA UBA3 UBASH3A UBC UBE2A UBE2B UBE2D1 UBE2G2 UBE2J1 UBE2W UBE3A UBE3D UBIAD1 UBL5 UBLCP1 UBP1 UBQLN4 UBR2 UBTF UBXN4 UCKL1 UFD1 UGP2 UGT8 UNC119 UNG UPRT URB1 URB2 URGCP URI1 USF1 USP11 USP15 USP24 USP36 USP4 USP45 USP49 USP5 USP6NL USP9Y UST UTP20 UTP25 UXS1 VAMP3 VAMP7 VAPA VARS1 VCPIP1 VCPKMT VEGFA VEZT VIM VMP1 VNN1 VNN2 VOPP1 VPS25 VPS29 VPS51 VSTM1 WAC WARS2 WASHC4 WBP11 WBP4 WDFY1 WDR11 WDR27 WDR33 WDR36 WDR4 WDR41 WDR46 WDR6 WDR77 WDR81 WHAMM WIPI1 WNT10A WNT16 WNT7A WSB1 WSB2 WWOX XKR6 XKR8 XKRX XPO4 XPO6 YARS1 YIPF1 YIPF4 YLPM1 YPEL5 ZAP70 ZBED11 ZBTB10 ZBTB18 ZBTB24 ZBTB34 ZBTB37 ZBTB38 ZBTB39 ZBTB4 ZBTB40 ZBTB5 ZC3H11A ZC3H12D ZC3H13 ZC3H7B ZCCHC18 ZDHHC12 ZDHHC17 ZDHHC20 ZFAND5 ZFAND6 ZFP36 ZFPL1 ZFYVE16 ZFYVE9 ZHX2 ZHX3 ZKSCAN8 ZMAT4 ZMPSTE24 ZMYND11 ZNF10 ZNF143 ZNF148 ZNF195 ZNF200 ZNF202 ZNF212 ZNF217 ZNF230 ZNF248 ZNF267 ZNF275 ZNF280B ZNF281 ZNF292 ZNF318 ZNF322 ZNF337 ZNF33A ZNF343 ZNF395 ZNF41 ZNF460 ZNF487 ZNF507 ZNF512B ZNF532 ZNF548 ZNF549 ZNF551 ZNF584 ZNF599 ZNF609 ZNF621 ZNF623 ZNF641 ZNF654 ZNF664 ZNF71 ZNF711 ZNF736 ZNF74 ZNF763 ZNF783 ZNF786 ZNF792 ZNF793 ZNF827 ZNF831 ZNF844 ZNF853 ZNF860 ZNF862 ZNF875 ZNF892 ZNF93 ZNG1C ZNG1F ZNHIT6 ZNRF2 ZSCAN16 ZSCAN22 ZSCAN25 ZSCAN5A ZSWIM5 ZW10 ZXDB ZZZ3

Column: mmc10.xlsx-DE_genes_GOLD-Unnamed_2
Genes (2141): AAK1 AAR2 AARS2 AASS ABCB1 ABCB4 ABCC10 ABCC2 ABHD18 ABHD3 ABHD4 ABHD5 ABI1 ABI2 ABL1 ABLIM1 ABLIM2 ACAA1 ACBD6 ACER3 ACO1 ACOT9 ACSF3 ACSL1 ACSL4 ACSS1 ACSS2 ACSS3 ACTR10 ACTR3 ACTR8 ACVR1B ADAM10 ADAM17 ADAM28 ADAM9 ADARB1 ADD2 ADGRE5 ADPGK AEBP2 AFF2 AFF3 AFG2A AGAP1 AGFG2 AGPAT2 AGPAT5 AGTPBP1 AGTRAP AIF1 AKAP11 AKAP12 AKAP6 AKIRIN2 AKT3 ALAS1 ALDH18A1 ALMS1 ALOX5AP ALPK1 AMER1 AMIGO1 AMIGO2 AMN1 AMOT ANAPC1 ANAPC13 ANKRD13A ANKRD18A ANKRD36C ANKRD37 ANKRD40 ANKS3 ANKUB1 ANO9 ANP32A ANXA3 ANXA6 AP1B1 AP1S2 AP3S1 AP5B1 APBA2 APBB1 APCDD1 APH1B APOBEC3A APOBEC3D APOL3 APOOL APPL1 AQP9 ARFGEF2 ARFIP1 ARG1 ARHGAP17 ARHGAP19 ARHGAP27 ARHGAP35 ARHGDIB ARHGEF18 ARHGEF40 ARHGEF7 ARID1B ARID4A ARID4B ARID5B ARK2N ARL10 ARL11 ARL4C ARL6IP5 ARL6IP6 ARLN ARPC1A ARPC2 ARPC3 ARPC4 ARPC5 ARRB2 ARRDC3 ARSG ASAH1 ASPRV1 ASTN2 ATAD3B ATF6 ATF7IP2 ATG16L1 ATG16L2 ATG3 ATP11B ATP1A1 ATP6V0B ATP6V0E1 ATP6V0E2 ATP6V1C1 ATP6V1D ATP6V1E1 ATP8B4 ATR ATXN7L1 AUTS2 AVIL AZI2 AZIN1 AZU1 B2M B4GALNT2 BACH1 BACH2 BANK1 BAZ1A BAZ1B BBIP1 BBS2 BBS9 BCKDK BCL10 BCL11A BCL11B BCL2A1 BCL6 BCL7A BCL9L BDH1 BDP1 BEND4 BEND5 BEST1 BEX5 BICD1 BICDL1 BID BIN1 BIN2 BKGD BLK BLNK BLOC1S1 BLTP3B BLVRA BMS1 BNIP2 BRCA1 BRF1 BRI3 BROX BST1 BTBD10 BTK BTLA BTN2A1 BTNL8 BTRC BUB3 BUD31 C10orf105 C10orf143 C12orf42 C16orf54 C17orf67 C19orf38 C1GALT1C1 C1RL C1orf162 C2orf68 C3AR1 C3orf62 C5AR2 C7orf25 C8orf33 C9orf72 CA5B CACNA2D2 CACNB4 CACTIN CALM2 CALML4 CAMK2D CAMKK2 CAMKMT CAP1 CAPN14 CAPNS2 CAPZA1 CAPZA2 CARD11 CARD16 CARD6 CARMIL1 CARMIL2 CARS1 CASD1 CASK CASP1 CASP3 CASP4 CASP8 CAT CBFA2T2 CBLB CBX5 CCDC126 CCDC136 CCDC141 CCDC28A CCDC50 CCDC6 CCDC85C CCDC88C CCDC92 CCND2 CCNDBP1 CCNG2 CCNL1 CCPG1 CCR2 CCR5 CCR6 CCR7 CD164 CD19 CD22 CD27 CD300A CD300E CD302 CD36 CD3E CD3G CD40 CD40LG CD46 CD5 CD53 CD58 CD59 CD6 CD63 CD72 CD79A CD79B CD81 CD83 CD84 CD96 CDC14A CDC20 CDC25B CDC42 CDC42EP3 CDC42SE1 CDCA7L CDH23 CDHR3 CDK5RAP2 CDKAL1 CDS2 CEBPA CEBPB CEBPD CELSR1 CENPC CENPT CEP126 CEP128 CEP250 CEP63 CEP68 CEP72 CEP89 CEP95 CERS2 CERT1 CFAP298-TCP10L CFAP410 CFAP45 CFAP54 CFAP58 CFAP92 CFL2 CFLAR CHD6 CHI3L2 CHIC1 CHIC2 CHMP1B CHMP2B CHMP3 CHMP5 CHMP7 CHST15 CHUK CIMAP1B CIRSR CKAP4 CKLF CLC CLEC17A CLEC2B CLEC2D CLEC4A CLEC4D CLEC4E CLEC7A CLIC1 CLOCK CLSTN1 CMC1 CMSS1 CMTM2 CMTM4 CMTM6 CNBP CNEP1R1 CNIH4 CNKSR2 CNNM2 CNNM3 CNOT6L CNOT8 CNTNAP2 CNTNAP3C COBLL1 COG2 COG7 COL4A3 COL4A4 COL5A1 COMMD10 COP1 COQ10A COQ10B COQ4 CORIN COX10 COX5B COX7A2L CPA3 CPAP CPNE5 CR2 CRACR2A CREB1 CREBRF CREG1 CRELD1 CRK CRLF3 CRTC1 CRTC3 CSAD CSF1 CSF2RA CSF2RB CSF3R CSGALNACT2 CSNK2A2 CSTA CSTB CSTPP1 CTBS CTCF CTSC CTSG CTSS CUEDC1 CUL9 CXCR3 CXCR5 CXCR6 CXXC5 CXorf38 CYB561 CYB5R4 CYBB CYFIP2 CYP1B1 CYP2U1 CYRIA CYRIB CYSLTR1 CYTH4 CYTIP D2HGDH DAB1 DACH1 DAD1 DAPP1 DAZAP1 DCAF1 DCAF16 DCAF4 DCP1B DCP2 DCPH1 DDI2 DDIT3 DDR1 DDX10 DDX24 DDX27 DDX31 DDX39A DDX3X DDX51 DDX54 DDX56 DDX60L DENND10 DENND11 DENND2B DENND2D DENND3 DENND4C DENND5A DGCR8 DGKA DGKE DGKH DHRS3 DHRS7 DHRS7B DHRS9 DHRSX DHX34 DHX35 DHX36 DHX37 DHX40 DICER1 DIDO1 DIS3L2 DISP1 DKC1 DLD DLG1 DLGAP1 DMAP1 DMXL2 DNAJA1 DNAJA3 DNAJC25-GNG10 DNAJC3 DNASE1L1 DNHD1 DNLZ DNMT1 DOCK10 DOCK8 DOCK9 DOK3 DPEP2 DPEP3 DPP8 DPYD DRAM1 DSC2 DSN1 DTNB DUSP1 DUSP2 DUSP3 DUSP6 DYNC1H1 DYNC1LI1 DYNLL2 DYNLT1 DYNLT4 DYRK2 E2F5 EAPP EBF1 EBLN2 ECI2 ECT2 EDC3 EDEM2 EDEM3 EEFSEC EEIG1 EFCAB14 EFEMP2 EGLN1 EIF4E3 EIF5B EIPR1 ELANE ELF2 ELK4 ELMOD2 ELOVL4 ELOVL5 ELP1 ELP2 ELP3 ELP4 EML5 ENPP1 ENTPD1 EOMES EP400 EPHA4 EPM2A ERGIC1 ERI3 ERRFI1 ERV3-1 ESYT1 ETS1 EVI2A EVI2B EVL EXOC1 EXOC2 EXOC6 EXOC6B EXOC8 EXOG EXOSC10 EXOSC7 EXTL2 EYS EZH1 EZR F12 FAABTP FAM117B FAM120AOS FAM151B FAM153A FAM174B FAM177B FAM20A FAM32A FAM3C FAM78A FAM8A1 FAM91A1 FAR1 FAR2 FARS2 FARSB FAS FBLN7 FBXL17 FBXL3 FBXL5 FBXO21 FBXO31 FBXW4 FBXW8 FCER1A FCER2 FCGBP FCGR1A FCGR2A FCGR2C FCGRT FCMR FCRL1 FCRL2 FCRL3 FCRL5 FCRLA FEM1C FFAR2 FGL2 FHIP2A FITM2 FKBP15 FLNB FLVCR2 FNBP4 FNDC3B FNIP1 FOS FOXK1 FOXN2 FOXO1 FPGT FRAT1 FRAT2 FRMPD3 FTH1 FTO FTSJ3 FUBP1 FUBP3 FUCA2 FUT8 FUZ FYN GAB2 GABARAP GALNT1 GALNT7 GALT GAPDH GAPT GAS7 GASK1B GATA3 GBP2 GCA GCDH GCN1 GCSAML GDF11 GEMIN4 GEMIN5 GFM1 GFPT1 GGA2 GHITM GHRL GIMAP5 GINM1 GK GLA GLIPR1 GLIPR2 GLMP GLOD4 GLRX GLT1D1 GMCL1 GMFB GMFG GMPR2 GNA13 GNAI3 GNAO1 GNAQ GNB4 GNB5 GNG10 GNG5 GOLGA7B GOLGA8A GOLM2 GOSR2 GOT1 GOT2 GPANK1 GPATCH4 GPBP1 GPCPD1 GPD1L GPHRA GPR135 GPR15 GPR160 GPR174 GPR27 GPR34 GPRASP1 GRAP GRAPL GRWD1 GSR GSTCD GSTO1 GTF3C4 GXYLT1 GZMK H2AC12 H2AC13 H2AC14 H2AC16 H2AC21 H2AC4 H2AC6 H2AZ1 H2BC13 H2BC14 H2BC17 H2BC18 H2BC21 H2BC3 H2BC7 H3-3A H3-3B H3C12 H3C2 H3C3 H3C7 H3C8 H4C15 HABP4 HACD3 HACD4 HADHB HAL HAUS4 HAUS5 HAVCR2 HBP1 HCAR2 HCAR3 HDAC4 HDC HDGFL3 HEATR1 HEATR5B HEBP2 HECW2 HEMK2 HERC2 HERC3 HEXB HGF HGH1 HHAT HHEX HIBCH HINT3 HIP1R HIPK3 HK3 HLA-B HLA-C HLA-DOA HLA-DOB HLA-DQB2 HLA-E HLF HLX HMGB2 HMGCR HMGXB3 HNRNPA1L2 HNRNPA3 HNRNPC HNRNPDL HNRNPH1 HNRNPH2 HNRNPM HNRNPR HRH4 HSBP1 HSD17B11 HSD3B7 HSDL2 HSH2D HSP90AB1 HSPA12A HSPA6 HSPA9 HTATIP2 HTT HUS1B HUWE1 HYCC2 HYOU1 IARS1 ID3 IDH1 IFFO2 IFI30 IFIT1 IFIT2 IFIT3 IFIT5 IFNGR1 IFNGR2 IFNLR1 IFRD1 IFT140 IFT172 IFT54 IGFBP4 IGFBP7 IGIP IGSF6 IKBIP IKBKE IKZF1 IKZF3 IL10RA IL10RB IL12RB2 IL13RA1 IL17RA IL1R2 IL1RAP IL1RN IL21R IL2RB IL3RA IL7 IL7R ILF3 IMMP2L IMPA2 ING4 ING5 INKA2 INO80 INPP4B INPP5A INTS14 INTS7 INVS IPMK IPO5 IPO9 IRAG2 IRAK3 IRAK4 IRF9 IRS2 ITFG2 ITGA3 ITGA5 ITGB7 ITM2B ITPKB ITPR1 ITPR3 ITPRID2 ITSN2 JADE2 JAK2 JAML JHY JKAMP JMJD1C JMJD7-PLA2G4B JMY JPT2 JRK JTB KANSL1L KANSL3 KANTR KAT14 KAT6B KATNBL1 KBTBD2 KBTBD7 KCMF1 KCNA3 KCNA6 KCNE1 KCNE3 KCNH8 KCNJ15 KCNJ2 KCNQ5 KCTD17 KDM2B KDM4C KDM5D KDM6B KDM7A KHDRBS2 KIAA0232 KICS2 KIF13A KIF13B KIF21A KIF27 KIF5B KIF5C KLF12 KLF4 KLF5 KLF6 KLF8 KLHDC4 KLHDC8B KLHL11 KLHL14 KLHL2 KLHL21 KLHL22 KLHL3 KLHL42 KLHL8 KLLN KLRG1 KMT2A KPNA4 KPNB1 KRABD3 KRAS KRCC1 KRI1 KRT23 KY L3MBTL2 L3MBTL3 LACTB LAMA2 LAMC1 LAMP2 LAMTOR3 LAMTOR4 LAMTOR5 LANCL1 LAPTM4A LARGE1 LARS1 LAS1L LAT2 LAX1 LBH LBHD1 LCK LCN10 LCP1 LCP2 LDLRAD4 LDLRAP1 LEO1 LETM1 LETM2 LGALS1 LGALSL LHFPL2 LIG1 LILRA2 LILRB2 LILRB3 LILRB4 LIN7A LLGL1 LMAN1 LMAN2 LMBRD1 LMF1 LMO2 LMO7 LONP1 LONRF1 LPAR5 LPCAT2 LPGAT1 LRATD2 LRBA LRCH1 LRIG1 LRPPRC LRRC25 LRRC4 LRRFIP1 LRRFIP2 LRRK2 LST1 LTAP1 LTBR LTK LUC7L LXN LY9 LY96 LYPLA1 LYPLAL1 LYRM1 LYSMD2 LYST MACROH2A1 MAD2L1BP MADD MAGEE1 MAK MALSU1 MAP3K4 MAP3K5 MAP3K8 MAP3K9 MAP4K1 MAP9 MAPK14 MAPKAPK3 MARCHF5 MARCHF7 MARCHF9 MARS2 MASTL MBNL2 MBOAT1 MBOAT2 MCCC2 MCF2L2 MCL1 MCM3 MCPH1 MCTP1 MCU MDM2 MDN1 MED13L MED20 MED27 MED9 MEN1 MESD METTL9 MFGE8 MFSD1 MFSD6 MGA MGAM2 MGAT5 MGST1 MIA2 MIB1 MICAL3 MIER1 MILR1 MINDY1 MIPEP MIS18BP1 MLKL MLX MMADHC MMP25 MMS19 MNAT1 MNDA MOB1A MOB3B MOB4 MORC2 MORC4 MOSPD2 MPHOSPH6 MPO MPPE1 MPZL1 MRM3 MRNIP MRPL44 MRS2 MRTFB MS4A1 MS4A2 MS4A3 MS4A4A MS4A4E MS4A6A MSANTD2 MSI2 MSL1 MSRB1 MSRB2 MSTO1 MTARC1 MTERF4 MTHFD1 MTHFD2 MTHFS MTMR11 MTMR14 MTMR6 MTR MTRF1L MTX1 MUTYH MVP MXD1 MXD3 MYADM MYBBP1A MYBL1 MYBPC3 MYL12A MYL12B MYL6 MYO9A N4BP3 NAA25 NAB1 NABP1 NAF1 NAMPT NARF NAT10 NAXD NBAS NBEA NBN NBPF12 NBPF20 NBPF3 NCAPD3 NCF1 NCF2 NCF4 NCK2 NCOA5 NCOR2 NCR3LG1 NDE1 NDUFAF1 NDUFB3 NDUFB6 NEK7 NEK8 NELFCD NELL2 NEMP2 NEO1 NEU1 NF2 NFATC1 NFATC2 NFE2L2 NFIL3 NFKBIA NFKBIZ NFXL1 NIBAN3 NIPAL1 NIPAL3 NIT1 NKRF NLE1 NLRC3 NLRC4 NLRP12 NLRP3 NME8 NMI NMNAT1 NNT NOC2L NOL3 NOL6 NOL8 NOL9 NOLC1 NOM1 NOP10 NOP14 NOP9 NOXRED1 NPC2 NPTN NR1D2 NR3C1 NR3C2 NRBF2 NRDC NRG1 NSMAF NSUN2 NT5C2 NT5C3A NT5DC1 NTN4 NTNG2 NUBPL NUCKS1 NUCLEOLIN NUDCD3 NUDT16 NUFIP2 NUMA1 NUP160 NUP188 NUP205 NUP210 NUP214 NUP58 OBSCN ODF2 OGFOD1 OGFRL1 OLIG1 OMG OPRL1 ORAI3 ORMDL2 OSBP OSBPL10 OSBPL11 OSBPL3 OSBPL7 OSCAR OSER1 OSGIN2 OSTF1 OSTM1 OTUD1 OTUD4 OXCT1 OXR1 P2RX4 P2RX5 P2RY11 P2RY13 P2RY8 P4HA1 P4HA2 PABPC4 PACSIN1 PAFAH1B2 PAIP2 PAIP2B PALM2AKAP2 PANK2 PAPSS1 PAQR6 PAQR8 PARP1 PARP15 PARP8 PARP9 PATZ1 PAWR PAX5 PCCA PCDH9 PCDHGA6 PCDHGA7 PCDHGB2 PCED1B PCID2 PCM1 PCMT1 PCNX2 PCSK7 PDCD11 PDE12 PDE4DIP PDE7A PDK3 PDK4 PDPR PELI1 PELI2 PFKFB4 PFKP PGAM1 PGD PGK1 PGM2 PGM5 PHACTR2 PHF10 PHF20L1 PHRF1 PHTF1 PIAS1 PICALM PIGL PIGU PIGX PIK3C2B PIK3CA PIK3IP1 PIK3R1 PINX1 PIP4K2B PIP4P2 PJA1 PJA2 PKIG PKN2 PLA2G4A PLBD1 PLCG1 PLCL1 PLD4 PLEKHA1 PLEKHG1 PLSCR3 PLXDC2 PLXNA1 PLXNC1 PMAIP1 PMEPA1 PNMA1 PNOC PNPLA1 PNPLA7 POGK POGLUT2 POLA1 POLB POLD2 POLD3 POLR1A POLR1C POLR3A POLR3B POLR3E POLR3H POMP POU2AF1 POU5F1B PPFIBP1 PPHLN1 PPIAL4E PPIAL4H PPM1K PPM1M PPP1CB PPP1R10 PPP1R12A PPP1R13B PPP1R15A PPP1R15B PPP1R16B PPP1R3B PPP1R3D PPP2R3C PPP4R1 PPP4R2 PPP6C PRAG1 PRCP PRDM11 PRDX3 PREP PREPL PRKAG1 PRKCE PRKCH PRKCQ PRKD3 PRKN PRPF19 PRPF8 PRR12 PRRC1 PRRG4 PSEN1 PSENEN PSMB10 PSMB3 PSMB8 PSMC1 PSMD13 PSMD4 PSMD6 PSME3IP1 PSTPIP2 PTAFR PTBP1 PTCD3 PTEN PTPN13 PTPRC PTPRCAP PTPRG PTPRK PTPRM PTTG1IP PUM1 PURA PURB PUS1 PVRIG PYCARD PYCR3 PYGL PYHIN1 QDPR QKI QPCT QRSL1 R3HDM1 RAB10 RAB11A RAB18 RAB1A RAB24 RAB27A RAB2A RAB30 RAB31 RAB32 RAB33B RAB34 RAB37 RAB5IF RAB8B RABEP2 RAC1 RADX RAF1 RAG1 RALB RALGAPA1 RANGAP1 RAP1A RAP2C RARG RASA3 RASAL3 RASGRF2 RASGRP1 RASGRP2 RASSF4 RB1CC1 RBCK1 RBFA RBM10 RBM14 RBM17 RBM19 RBM28 RBM39 RBM5 RBM6 RBP7 RCAN3 RCBTB2 RCC1L RCC2 RECK REEP3 REEP5 RELL1 REM2 RER1 RESF1 RFTN1 RFX5 RGL2 RGPD5 RGS18 RGS19 RGS2 RHEB RHEX RHOA RHOB RHOH RHOT1 RIC3 RIC8B RICTOR RILPL1 RILPL2 RINT1 RIT1 RLF RMI1 RNASE2 RNASE3 RNASEH1 RNASEH2B RNASEL RNF103 RNF122 RNF13 RNF130 RNF135 RNF138 RNF144B RNF145 RNF146 RNF149 RNF169 RNF181 RNF19B RNF217 RNFT1 RNPC3 ROCK1 ROPN1L RORA RORC RP2 RP9 RPGRIP1L RPRD1B RPS6KB1 RPTOR RPUSD4 RRAGA RRAGD RRAS2 RRM2B RRP1B RSAD1 RSBN1 RSRP1 RTF2 RTL6 RTN3 RTN4 RTTN RUVBL1 S100A12 S100A4 S100A6 S100A8 S100A9 S1PR1 S1PR3 SAAL1 SACK1G SAMD12 SAMD3 SAMD8 SAMD9 SAMD9L SAMM50 SAMTOR SARAF SARM1 SART3 SAT1 SAV1 SBK1 SCART1 SCCPDH SCFD2 SCLT1 SCML4 SCO2 SCRN3 SCYL2 SDCBP SDF2 SDHA SDHB SDHD SDR39U1 SDR42E1 SEC11A SEC14L4 SEC24C SEC31A SEC31B SECTM1 SEL1L3 SELENOT SELL SEMA3C SEMA4F SEMA6B SENP5 SEPTIN1 SEPTIN6 SEPTIN9 SERINC1 SERP1 SERPINB1 SERTAD3 SESN1 SETBP1 SF3B1 SF3B3 SFMBT2 SFT2D1 SFXN2 SGF29 SGK1 SGMS2 SGPP2 SGTB SH3GLB1 SH3PXD2A SHISAL2A SHOC2 SHPK SHPRH SIDT1 SIGIRR SIK2 SIPA1L3 SIRAL1 SIRPD SIT1 SKAP1 SLAMF1 SLAMF6 SLC15A4 SLC16A5 SLC16A6 SLC16A7 SLC1A3 SLC22A4 SLC25A24 SLC25A26 SLC25A42 SLC26A8 SLC29A2 SLC2A11 SLC30A1 SLC30A4 SLC30A6 SLC31A1 SLC31A2 SLC35A1 SLC35A5 SLC37A3 SLC38A1 SLC39A1 SLC40A1 SLC41A1 SLC44A1 SLC45A4 SLC49A4 SLC4A10 SLC4A4 SLC4A7 SLC5A6 SLC66A3 SLC71A1 SLC7A6 SLC7A7 SLC8A1 SLC9A7 SLC9B2 SLITRK4 SLK SLU7 SMAD3 SMAP2 SMARCAD1 SMARCAL1 SMARCB1 SMARCD3 SMC1A SMCHD1 SMCO4 SMG6 SMYD3 SNAP23 SNAP29 SNPH SNRNP200 SNX10 SNX11 SNX13 SNX22 SNX25 SNX6 SNX9 SORT1 SOS2 SOWAHD SP3 SP4 SPAG9 SPAST SPCS3 SPECC1L SPIB SPMIP4 SPN SPOCK2 SPON1 SPOPL SPPL2A SPRED1 SPTAN1 SPTBN1 SPTLC1 SQOR SRBD1 SRGN SRM SRP68 SRRM2 SRSF9 SSBP3 SSR1 SSRP1 ST3GAL3 ST3GAL6 ST6GAL1 ST8SIA1 ST8SIA4 STAG2 STAM2 STAMBPL1 STAP1 STARD3NL STAT4 STK17B STK38L STK39 STRBP STT3A STX10 STX11 STX12 STX18 STX3 STX7 STXBP3 STXBP5 STYK1 SULT1B1 SUMF2 SUMO1 SUN1 SUN2 SUPT3H SUPT4H1 SUPV3L1 SUV39H1 SWAP70 SYBU SYF2 SYNCRIP SYNRG SYT15 SYTL2 TAF10 TAF12 TAF15 TAF1C TAF3 TAFA2 TAGAP TAMM41 TANK TARBP1 TARS3 TAS2R3 TAS2R30 TAS2R31 TAS2R4 TAS2R5 TASL TASOR2 TATDN2 TAX1BP1 TBC1D12 TBC1D23 TBC1D4 TBCC TBK1 TBPL1 TBXAS1 TC2N TCAF2 TCERG1 TCF4 TCF7 TCN1 TCOF1 TDP1 TDRD7 TEF TENT4A TENT5A TESK1 TESPA1 TET1 TEX10 TFB1M TFEC TG TGFA TGFBR1 TGFBR3 TGFBRAP1 TGS1 THADA THAP1 THEMIS THOC1 TIGD3 TIGD7 TIGIT TIMELESS TIMM17B TIMM23B TIPARP TIPE2 TKFC TKT TLR1 TLR2 TLR4 TLR6 TLR8 TM6SF1 TM9SF2 TMA7B TMBIM4 TMBIM6 TMC6 TMC8 TMCC1 TMCO4 TMED5 TMED7 TMEM109 TMEM11 TMEM140 TMEM154 TMEM165 TMEM167A TMEM167B TMEM170B TMEM177 TMEM201 TMEM204 TMEM242 TMEM252 TMEM258 TMEM33 TMEM50A TMEM59 TMEM62 TMEM71 TMOD2 TMSB15B TMSB4X TMX4 TNFAIP2 TNFAIP6 TNFRSF10A TNFRSF12A TNFRSF13B TNFRSF13C TNFRSF1A TNFRSF25 TNFSF10 TNFSF13 TNFSF13B TNIK TNIP3 TNRC6A TNRC6C TOP2B TOP6BL TOPORS TOR1A TOR1AIP1 TOR4A TP53 TP53I3 TP53INP1 TPD52 TPD52L2 TPRG1 TPST1 TRAF1 TRAF3 TRAF3IP3 TRAF5 TRAFD1 TRAK1 TRAPPC3 TREM1 TRIB1 TRIB2 TRIM25 TRIM26 TRIM27 TRIM28 TRIM32 TRIM34 TRIM35 TRIM4 TRIM44 TRIM69 TRIOBP TRIQK TRMT11 TRPM6 TRPV2 TSC22D3 TSEN34 TSG101 TSHZ1 TSLIG3B TSNAX TSPAN15 TSPAN2 TSPAN3 TSPYL2 TSPYL4 TSTD2 TTC19 TTC21B TTC24 TTC27 TTC3 TTC31 TTC39B TTC39C TTN TUBA1A TUBA1C TUBGCP6 TUG1 TUT1 TUT4 TUT7 TWNK TXLNG TXN TXNDC12 TXNDC17 TYK2 TYROBP TYSND1 UACA UBA3 UBASH3A UBC UBE2A UBE2B UBE2D1 UBE2G2 UBE2J1 UBE2W UBE3A UBE3D UBIAD1 UBL5 UBLCP1 UBP1 UBQLN4 UBR2 UBTF UBXN4 UCKL1 UFD1 UGP2 UGT8 UNC119 UNG UPRT URB1 URB2 URGCP URI1 USF1 USP11 USP15 USP24 USP36 USP4 USP45 USP49 USP5 USP6NL USP9Y UST UTP20 UTP25 UXS1 VAMP3 VAMP7 VAPA VARS1 VCPIP1 VCPKMT VEGFA VEZT VIM VMP1 VNN1 VNN2 VOPP1 VPS25 VPS29 VPS51 VSTM1 WAC WARS2 WASHC4 WBP11 WBP4 WDFY1 WDR11 WDR27 WDR33 WDR36 WDR4 WDR41 WDR46 WDR6 WDR77 WDR81 WHAMM WIPI1 WNT10A WNT16 WNT7A WSB1 WSB2 WWOX XKR6 XKR8 XKRX XPO4 XPO6 YARS1 YIPF1 YIPF4 YLPM1 YPEL5 ZAP70 ZBED11 ZBTB10 ZBTB18 ZBTB24 ZBTB34 ZBTB37 ZBTB38 ZBTB39 ZBTB4 ZBTB40 ZBTB5 ZC3H11A ZC3H12D ZC3H13 ZC3H7B ZCCHC18 ZDHHC12 ZDHHC17 ZDHHC20 ZFAND5 ZFAND6 ZFP36 ZFPL1 ZFYVE16 ZFYVE9 ZHX2 ZHX3 ZKSCAN8 ZMAT4 ZMPSTE24 ZMYND11 ZNF10 ZNF117 ZNF143 ZNF148 ZNF195 ZNF200 ZNF202 ZNF212 ZNF217 ZNF230 ZNF248 ZNF267 ZNF275 ZNF280B ZNF281 ZNF292 ZNF318 ZNF322 ZNF337 ZNF33A ZNF343 ZNF395 ZNF41 ZNF460 ZNF487 ZNF507 ZNF512B ZNF532 ZNF548 ZNF549 ZNF551 ZNF584 ZNF599 ZNF609 ZNF621 ZNF623 ZNF641 ZNF654 ZNF664 ZNF71 ZNF711 ZNF736 ZNF74 ZNF763 ZNF783 ZNF786 ZNF792 ZNF793 ZNF827 ZNF831 ZNF844 ZNF853 ZNF860 ZNF862 ZNF875 ZNF892 ZNF93 ZNG1C ZNG1F ZNHIT6 ZNRF2 ZSCAN16 ZSCAN22 ZSCAN25 ZSCAN5A ZSWIM5 ZW10 ZXDB ZZZ3
